Source: Rummagene, which extracts columns of genes from supplementary tables. Genes are given as human symbols even where the study used another organism, and not in the table's order.

Genes (50): ABCA4, ADCY10, ADD2, AP4B1, ARID4B, BIN1, CCNT2, CCT7, CDC7, CIAO1, CLCN6, CTNNA2, CYP2J2, CYTIP, DDX18, DVL1, EIF5B, FASLG, FLVCR1, GABRD, GDAP2, GNB1, HAT1, HK2, HNRNPU, ITGAV, JAK1, KYNU, LAMC1, LRP1B, LYST, MACF1, MDH1, MTOR, MYO1B, NR4A2, ORC4, PABPC4, PINK1, PTBP2, PTPRU, RBBP4, RGS16, RND3, SLC1A4, SLC20A1, STAT1, SULT1C2, TBR1, WRAP73
Column: 1471-2164-7-253.nxml--Gene
Caption: perissodactyls; horse: artiodactyls; cows, goats, and pigs: and rodents: hamsters, rats, and mice (Table **3**)  Cross-species amplification results for 50 primer pairs with no IS-mismatchesPTBP2HAT1PTPRUMACF1FRAP1LRP1BLYSTHNRPUSLC20A1RND3CDC7PABPC4NR4A2KYNUDDX18CLCN6PSCDBPABCA4MDH1ADD2CTNNA2SLC1A4LAMC1FASLGHK2ORC4LCCT7FLVCRITGAVMYO1BRGS16PINK1EIF5BGNB1GDAP2BIN1WDR8AP4B1CYP2J2GABRDSULT1C1RBBP4DVLSACCCNT2JAK1TBR1WDR39ARID4BSTAT1

Paper: PMC1635982
